Paper: PMC12003887
Source: Rummagene, which extracts columns of genes from supplementary tables. Genes are given as human symbols even where the study used another organism, and not in the table's order.

Column: 41467_2025_58921_MOESM1_ESM.pdf-6-CTBP1
Genes (11): DPF2, ESR1, ESRRA, FOSL2, FOXA1, GATA3, GRHL2, NR3C1, PGR, SMAD3, TFAP2A

Column: 41467_2025_58921_MOESM1_ESM.pdf-7-RELA
Genes (8): CHD7, EP300, GATA3, GATA6, HMGB2, NOTCH1, NR3C1, TAL1

Column: 41467_2025_58921_MOESM4_ESM.xlsx-Supp_data_1-Unnamed_1; 41467_2025_58921_MOESM10_ESM.xlsx-Supp_data_7-Supplementary_Data_7_The_degradation_rates_for_all_transcription_regulators; 41467_2025_58921_MOESM16_ESM.xlsx-Figure_4a-Figure_4a_Average_normalized_activities_of_1_358_TRs_in_ESR1-knockout_experiments_analyzed_for_both_up-_and_down-regulated_gene_sets; 41467_2025_58921_MOESM16_ESM.xlsx-Supplementary_Figure_1f_g-Supplementary_Figure_1f_g_Transcription_factors_categorized_based_on_their_regulated_decay_rates
Genes (1357): AATF, ADNP, ADNP2, AEBP2, AFF1, AFF4, AGO1, AGO2, AHR, AHRR, ALX4, AR, ARHGAP35, ARID1A, ARID1B, ARID2, ARID3A, ARID3B, ARID4B, ARID5B, ARNT, ARNT2, ARRB1, ASCL1, ASCL2, ASF1A, ASH1L, ASH2L, ASXL1, ASXL2, ATF1, ATF2, ATF3, ATF4, ATF5, ATF6, ATF7, ATF7IP, ATM, ATOH1, ATRX, AUTS2, BACH1, BACH2, BANP, BAP1, BARHL1, BARX1, BARX2, BATF, BATF2, BATF3, BBX, BCL10, BCL11A, BCL11B, BCL3, BCL6, BCL6B, BCLAF1, BCOR, BDP1, BHLHE40, BMAL1, BMAL2, BMI1, BPTF, BRCA1, BRD1, BRD2, BRD3, BRD4, BRD7, BRD9, BRF1, BRF2, BRPF1, BRWD1, BTAF1, BTF3, CAMTA1, CAMTA2, CARM1, CASP8AP2, CASZ1, CAVIN1, CBFA2T2, CBFA2T3, CBFB, CBX1, CBX2, CBX3, CBX4, CBX5, CBX6, CBX7, CBX8, CC2D1A, CCAR2, CCNT1, CCNT2, CDC5L, CDC73, CDK12, CDK2, CDK7, CDK8, CDK9, CDKN1B, CDX1, CDX2, CEBPA, CEBPB, CEBPD, CEBPG, CEBPZ, CENPA, CENPT, CGGBP1, CHD1, CHD2, CHD3, CHD4, CHD7, CHD8, CIC, CIITA, CLOCK, CNOT3, COPS2, CREB1, CREB3, CREB3L1, CREB3L2, CREB3L4, CREBBP, CREM, CRY1, CSDE1, CSNK2A1, CTBP1, CTBP2, CTCF, CTCFL, CTNNB1, CTR9, CUX1, CXXC1, DACH1, DAXX, DBP, DDIT3, DDX20, DDX5, DEAF1, DEK, DLX1, DLX2, DLX4, DLX6, DMAP1, DMRT1, DNMT1, DNMT3A, DNMT3B, DNMT3L, DOT1L, DPF1, DPF2, DPPA2, DR1, DRAP1, DUX4, E2F1, E2F2, E2F3, E2F4, E2F5, E2F6, E2F7, E2F8, E4F1, EBF1, EBF3, EED, EGFR, EGLN2, EGR1, EGR2, EGR3, EHF, EHMT2, ELF1, ELF2, ELF3, ELF4, ELF5, ELK1, ELK3, ELK4, ELL, ELL2, EMSY, EMX1, EOMES, EP300, EP400, EPAS1, EPC1, ERCC2, ERCC3, ERF, ERG, ESR1, ESR2, ESRRA, ETS1, ETS2, ETV1, ETV4, ETV5, ETV6, ETV7, EVX1, EWSR1, EZH1, EZH2, FERD3L, FEV, FEZF1, FGFR1, FLI1, FOS, FOSL1, FOSL2, FOXA1, FOXA2, FOXA3, FOXC1, FOXD2, FOXD3, FOXE1, FOXF1, FOXF2, FOXG1, FOXH1, FOXJ2, FOXJ3, FOXK1, FOXK2, FOXM1, FOXN3, FOXO1, FOXO3, FOXO4, FOXP1, FOXP2, FOXP3, FOXQ1, FOXR2, FUS, GABPA, GABPB1, GATA1, GATA2, GATA3, GATA4, GATA6, GATAD1, GATAD2A, GATAD2B, GFI1, GFI1B, GLI1, GLI2, GLI3, GLI4, GLIS1, GLIS2, GLIS3, GMEB1, GMEB2, GPS2, GRHL1, GRHL2, GRHL3, GRIP1, GTF2A2, GTF2B, GTF2F1, GTF2I, GTF3A, H1-5, H3-3B, HAND1, HAND2, HBP1, HCFC1, HDAC1, HDAC2, HDAC3, HDAC4, HDAC6, HDAC8, HDAC9, HDGF, HES1, HES2, HES4, HESX1, HEXIM1, HEY1, HEY2, HEYL, HHEX, HIC1, HIC2, HIF1A, HINFP, HIRA, HIVEP1, HIVEP3, HLF, HLTF, HMBOX1, HMG20A, HMG20B, HMGA1, HMGB1, HMGB2, HMGN3, HMGXB4, HNF1A, HNF1B, HNF4A, HNF4G, HNRNPK, HNRNPUL1, HOMEZ, HOXA1, HOXA10, HOXA11, HOXA13, HOXA2, HOXA4, HOXA5, HOXA6, HOXA7, HOXA9, HOXB1, HOXB13, HOXB2, HOXB4, HOXB5, HOXB6, HOXB7, HOXB8, HOXC11, HOXC13, HOXC5, HOXC6, HOXC8, HOXC9, HOXD1, HOXD11, HOXD13, HOXD4, HOXD9, HSF1, HSF2, HSF4, ICE1, ICE2, ID2, ID3, ID4, IKZF1, IKZF2, IKZF3, IKZF5, ILK, ING5, INO80, INSM2, IRAK1, IRF1, IRF2, IRF3, IRF4, IRF5, IRF8, IRF9, IRX2, IRX3, IRX5, ISL1, ISL2, JARID2, JDP2, JMJD1C, JMJD6, JUN, JUNB, JUND, KAT2A, KAT2B, KAT5, KAT7, KAT8, KDM1A, KDM1B, KDM2A, KDM2B, KDM3A, KDM3B, KDM4A, KDM4B, KDM4C, KDM5A, KDM5B, KDM5C, KDM5D, KDM6A, KDM6B, KHSRP, KLF1, KLF10, KLF11, KLF12, KLF13, KLF14, KLF15, KLF16, KLF17, KLF3, KLF4, KLF5, KLF6, KLF7, KLF8, KLF9, KMT2A, KMT2B, KMT2C, KMT2D, L3MBTL2, L3MBTL3, L3MBTL4, LCORL, LDB1, LEF1, LEO1, LHX2, LHX3, LHX4, LHX5, LHX6, LIN9, LMNA, LMO1, LMO2, LMX1B, LRIF1, LYL1, MAF, MAF1, MAFB, MAFF, MAFG, MAFK, MAML1, MAML3, MAX, MAZ, MBD1, MBD2, MBD3, MBD3L2, MBD4, MBTD1, MCRS1, MDM2, MECOM, MECP2, MED1, MED12, MED26, MEF2A, MEF2B, MEF2C, MEF2D, MEIS1, MEIS2, MEIS3, MEN1, MEOX2, MGA, MIER1, MIER2, MIER3, MITF, MIXL1, MLLT1, MLLT3, MLX, MLXIP, MNT, MPHOSPH8, MRTFA, MRTFB, MSC, MSX1, MSX2, MTA1, MTA2, MTA3, MTF1, MTF2, MTOR, MXD1, MXD3, MXD4, MXI1, MYB, MYBL1, MYBL2, MYC, MYCN, MYF5, MYF6, MYNN, MYOD1, MYOG, MYRF, MYT1, MZF1, NAB2, NANOG, NCOA1, NCOA2, NCOA3, NCOA4, NCOA5, NCOA6, NCOR1, NCOR2, NELFA, NELFE, NEUROD1, NEUROD2, NEUROG2, NEUROG3, NFAT5, NFATC1, NFATC2, NFATC3, NFATC4, NFE2, NFE2L1, NFE2L2, NFE2L3, NFIA, NFIB, NFIC, NFIL3, NFKB1, NFKB2, NFKBIA, NFKBIZ, NFRKB, NFXL1, NFYA, NFYB, NFYC, NHLH1, NIPBL, NKRF, NKX2-1, NKX2-2, NKX2-5, NKX2-8, NKX3-1, NKX6-1, NME2, NONO, NOTCH1, NOTCH3, NPAT, NR0B1, NR0B2, NR1H2, NR1H3, NR1I2, NR2C1, NR2C2, NR2E3, NR2F1, NR2F2, NR2F6, NR3C1, NR3C2, NR4A1, NR4A2, NR5A1, NR5A2, NRF1, NRIP1, NSD2, NUP98, OGT, ONECUT1, ONECUT2, ORC2, OSR2, OTX1, OTX2, OVOL2, OVOL3, PADI2, PAF1, PARK7, PARP1, PATZ1, PAX3, PAX5, PAX6, PAX7, PAX8, PBX1, PBX2, PBX3, PBX4, PBXIP1, PCGF1, PCGF2, PCGF5, PCGF6, PDX1, PGR, PHF19, PHF2, PHF20, PHF21A, PHF5A, PHF6, PHF8, PHIP, PHOX2B, PIAS1, PIAS4, PITX1, PITX3, PKNOX1, PLAG1, PLRG1, PML, POGZ, POLR2A, POLR3G, POLR3GL, POU2AF1, POU2F1, POU2F2, POU2F3, POU3F2, POU4F2, POU5F1, PPARA, PPARD, PPARG, PPARGC1A, PRAME, PRDM1, PRDM10, PRDM11, PRDM12, PRDM14, PRDM15, PRDM2, PRDM4, PRDM6, PRDM9, PRKCQ, PRKDC, PRMT1, PRMT5, PROX1, PSIP1, PTTG1, PYGO2, RAD21, RAG1, RAG2, RARA, RARB, RARG, RAX2, RB1, RBAK, RBBP4, RBBP5, RBCK1, RBFOX2, RBL1, RBL2, RBM14, RBM15, RBM39, RBPJ, RCOR1, RCOR2, REL, RELA, RELB, REPIN1, RERE, REST, RFX1, RFX2, RFX3, RFX5, RFX7, RFXANK, RING1, RLF, RNF2, RORA, RORC, RUNX1, RUNX1T1, RUNX2, RUNX3, RUVBL1, RUVBL2, RXRA, RXRB, RXRG, RYBP, SAFB, SALL1, SALL2, SALL3, SALL4, SAP130, SAP30, SATB1, SCML2, SCRT1, SCRT2, SETBP1, SETD1A, SETDB1, SF1, SFMBT1, SFPQ, SGF29, SIN3A, SIN3B, SIRT1, SIRT3, SIRT6, SIRT7, SIX1, SIX2, SIX4, SIX5, SKI, SKIL, SMAD1, SMAD2, SMAD3, SMAD4, SMAD5, SMARCA1, SMARCA2, SMARCA4, SMARCA5, SMARCB1, SMARCC1, SMARCC2, SMARCD1, SMARCE1, SMC1A, SNAI1, SNAI2, SNAPC2, SNAPC4, SNAPC5, SND1, SNIP1, SON, SOX10, SOX11, SOX13, SOX15, SOX17, SOX2, SOX3, SOX4, SOX5, SOX6, SOX8, SOX9, SP1, SP110, SP140, SP2, SP3, SP4, SP5, SP7, SPDEF, SPI1, SPIB, SRC, SRCAP, SREBF1, SREBF2, SRF, SS18, SSRP1, SSU72, STAG1, STAT1, STAT2, STAT3, STAT4, STAT5A, STAT5B, STAT6, SUMO1, SUPT16H, SUPT20H, SUPT5H, SUV39H1, SUZ12, TAF1, TAF15, TAF2, TAF3, TAF7, TAF9B, TAL1, TARDBP, TASOR, TBL1X, TBL1XR1, TBP, TBX1, TBX2, TBX21, TBX3, TBX5, TBXT, TCEA2, TCF12, TCF21, TCF25, TCF3, TCF4, TCF7, TCF7L1, TCF7L2, TCFL5, TDRD3, TEAD1, TEAD2, TEAD3, TEAD4, TERF1, TERF2, TET1, TET2, TET3, TFAM, TFAP2A, TFAP2C, TFAP4, TFCP2, TFDP1, TFDP2, TFE3, TFEB, TGIF2, THAP1, THAP11, THAP4, THRA, THRAP3, THRB, TLE3, TLX1, TOP1, TOX4, TP53, TP63, TP73, TRIM22, TRIM24, TRIM25, TRIM28, TRIP13, TRPS1, TRRAP, TSC22D4, TSHZ1, TTF1, TTF2, TWIST1, UBE2I, UBTF, USF1, USF2, USP7, VDR, VEZF1, WDHD1, WDR5, WIZ, WNT3A, WT1, WWTR1, XBP1, XRN2, YAP1, YBX1, YBX3, YEATS4, YY1, YY2, ZBED1, ZBED4, ZBED5, ZBTB1, ZBTB10, ZBTB11, ZBTB12, ZBTB14, ZBTB16, ZBTB17, ZBTB18, ZBTB2, ZBTB20, ZBTB21, ZBTB24, ZBTB25, ZBTB26, ZBTB33, ZBTB35, ZBTB38, ZBTB39, ZBTB4, ZBTB40, ZBTB42, ZBTB44, ZBTB48, ZBTB49, ZBTB5, ZBTB6, ZBTB7A, ZBTB7B, ZBTB8A, ZEB1, ZEB2, ZFAT, ZFHX2, ZFHX3, ZFHX4, ZFP1, ZFP14, ZFP28, ZFP3, ZFP36L1, ZFP37, ZFP41, ZFP42, ZFP57, ZFP64, ZFP69, ZFP69B, ZFP82, ZFP90, ZFP91, ZFX, ZGPAT, ZHX1, ZHX2, ZIC2, ZIK1, ZIM2, ZIM3, ZKSCAN1, ZKSCAN2, ZKSCAN3, ZKSCAN5, ZKSCAN8, ZMIZ1, ZMYM2, ZMYM3, ZMYND11, ZMYND8, ZNF10, ZNF100, ZNF101, ZNF112, ZNF114, ZNF12, ZNF121, ZNF124, ZNF132, ZNF133, ZNF134, ZNF135, ZNF136, ZNF138, ZNF140, ZNF141, ZNF143, ZNF146, ZNF148, ZNF154, ZNF155, ZNF157, ZNF16, ZNF165, ZNF169, ZNF17, ZNF174, ZNF175, ZNF18, ZNF180, ZNF181, ZNF182, ZNF184, ZNF189, ZNF19, ZNF195, ZNF197, ZNF2, ZNF202, ZNF205, ZNF207, ZNF211, ZNF212, ZNF213, ZNF214, ZNF217, ZNF22, ZNF221, ZNF222, ZNF223, ZNF224, ZNF225, ZNF23, ZNF235, ZNF236, ZNF239, ZNF24, ZNF248, ZNF25, ZNF250, ZNF254, ZNF257, ZNF26, ZNF260, ZNF263, ZNF264, ZNF266, ZNF267, ZNF273, ZNF274, ZNF28, ZNF280A, ZNF280C, ZNF280D, ZNF281, ZNF282, ZNF283, ZNF284, ZNF285, ZNF287, ZNF292, ZNF3, ZNF30, ZNF300, ZNF302, ZNF304, ZNF311, ZNF316, ZNF317, ZNF318, ZNF320, ZNF322, ZNF324, ZNF324B, ZNF329, ZNF331, ZNF333, ZNF334, ZNF335, ZNF337, ZNF33A, ZNF33B, ZNF34, ZNF341, ZNF343, ZNF35, ZNF350, ZNF354A, ZNF354B, ZNF354C, ZNF362, ZNF366, ZNF37A, ZNF382, ZNF383, ZNF384, ZNF391, ZNF394, ZNF395, ZNF398, ZNF404, ZNF407, ZNF41, ZNF410, ZNF414, ZNF416, ZNF417, ZNF418, ZNF419, ZNF423, ZNF425, ZNF426, ZNF429, ZNF430, ZNF431, ZNF432, ZNF433, ZNF436, ZNF438, ZNF439, ZNF44, ZNF440, ZNF441, ZNF442, ZNF444, ZNF445, ZNF449, ZNF45, ZNF454, ZNF460, ZNF467, ZNF468, ZNF473, ZNF479, ZNF48, ZNF480, ZNF483, ZNF484, ZNF485, ZNF486, ZNF487, ZNF488, ZNF490, ZNF491, ZNF492, ZNF493, ZNF496, ZNF501, ZNF502, ZNF506, ZNF507, ZNF510, ZNF511, ZNF512, ZNF512B, ZNF513, ZNF514, ZNF516, ZNF518A, ZNF519, ZNF521, ZNF524, ZNF525, ZNF527, ZNF528, ZNF529, ZNF530, ZNF532, ZNF534, ZNF540, ZNF543, ZNF544, ZNF547, ZNF548, ZNF549, ZNF550, ZNF552, ZNF554, ZNF555, ZNF557, ZNF558, ZNF560, ZNF561, ZNF562, ZNF563, ZNF564, ZNF565, ZNF566, ZNF567, ZNF57, ZNF570, ZNF571, ZNF573, ZNF574, ZNF577, ZNF579, ZNF580, ZNF581, ZNF582, ZNF584, ZNF585A, ZNF585B, ZNF586, ZNF587, ZNF589, ZNF592, ZNF595, ZNF596, ZNF597, ZNF600, ZNF605, ZNF610, ZNF611, ZNF613, ZNF614, ZNF615, ZNF616, ZNF618, ZNF619, ZNF620, ZNF621, ZNF622, ZNF623, ZNF624, ZNF626, ZNF627, ZNF629, ZNF639, ZNF641, ZNF644, ZNF649, ZNF652, ZNF654, ZNF658, ZNF660, ZNF662, ZNF664, ZNF667, ZNF669, ZNF670, ZNF671, ZNF674, ZNF675, ZNF677, ZNF680, ZNF681, ZNF682, ZNF684, ZNF687, ZNF69, ZNF692, ZNF695, ZNF697, ZNF7, ZNF701, ZNF704, ZNF705G, ZNF706, ZNF707, ZNF708, ZNF71, ZNF711, ZNF714, ZNF716, ZNF730, ZNF736, ZNF737, ZNF74, ZNF740, ZNF747, ZNF749, ZNF750, ZNF75A, ZNF75D, ZNF76, ZNF764, ZNF765, ZNF766, ZNF768, ZNF77, ZNF770, ZNF774, ZNF776, ZNF777, ZNF778, ZNF780A, ZNF782, ZNF783, ZNF784, ZNF785, ZNF786, ZNF789, ZNF79, ZNF790, ZNF791, ZNF792, ZNF793, ZNF799, ZNF8, ZNF805, ZNF808, ZNF81, ZNF816, ZNF823, ZNF83, ZNF837, ZNF84, ZNF846, ZNF85, ZNF860, ZNF875, ZNF879, ZNF880, ZNF891, ZNF90, ZNF92, ZNF93, ZSCAN16, ZSCAN18, ZSCAN2, ZSCAN20, ZSCAN21, ZSCAN22, ZSCAN23, ZSCAN26, ZSCAN29, ZSCAN30, ZSCAN31, ZSCAN4, ZSCAN5A, ZSCAN5B, ZSCAN5C, ZSCAN9, ZXDB, ZXDC, ZZZ3

Column: 41467_2025_58921_MOESM5_ESM.xlsx-Supp_data_2-Supplementary_Data_2_List_of_TRs_ranked_highest_and_lowest_by_TRAPT_predictions_in_Alzheimer_s_disease; 41467_2025_58921_MOESM16_ESM.xlsx-Figure_5d-Figure_5d_The_enrichment_scores_of_top-ranked_versus_bottom-ranked_TRs
Genes (50): ATF3, CUX1, DPF2, EGR1, ERCC3, ESR1, FOS, FOSL2, FOXA1, GATA3, GPS2, GRHL2, HDAC2, HNF4A, HOXA2, JUND, KDM1B, MAX, NIPBL, NME2, PAX7, PHOX2B, PRDM11, PRDM6, RAD21, RELA, REST, SIN3A, SND1, SOX10, SPI1, STAT1, TBX1, TBX2, ZBTB33, ZNF124, ZNF17, ZNF217, ZNF222, ZNF384, ZNF430, ZNF573, ZNF585A, ZNF605, ZNF649, ZNF786, ZNF808, ZNF823, ZNF93, ZSCAN5C

Column: 41467_2025_58921_MOESM8_ESM.xlsx-Supp_data_5-Unnamed_1; 41467_2025_58921_MOESM9_ESM.xlsx-Supp_data_6-Supplementary_Data_6_The_detailed_results_of_the_benchmarking
Genes (308): AGO1, AGO2, AHR, AR, ARID1A, ARID1B, ARID3A, ARNT, ATF2, ATF3, ATM, BACH1, BCL11A, BCLAF1, BHLHE40, BRCA1, BRD4, CBFB, CCAR2, CDAN1, CDX2, CEBPD, CEBPZ, CHD1, CHD2, CITED2, CPEB1, CREB1, CTBP1, CTCF, DLX1, DPF2, DROSHA, E2F4, E2F6, EGR2, EGR3, EGR4, EHF, ELF5, ELK1, ELK3, EP300, ERF, ERG, ESR1, ESR2, ESRRA, ESRRG, ETS1, ETS2, ETV1, ETV4, ETV5, ETV6, EWSR1, FIP1L1, FLI1, FOS, FOSL1, FOXA1, FOXC2, FOXK2, FOXM1, FOXO1, FOXO3, FOXP1, FUS, GABPA, GATA1, GATA2, GATA3, GATA6, GLI2, GRHL2, GRHL3, GTF2B, GTF2F1, HDAC8, HDGF, HES1, HIC1, HIF1A, HINFP, HMBOX1, HMGA1, HMGN1, HMGN2, HMGN3, HNF1A, HNF1B, HNF4G, HNRNPH1, HNRNPK, HNRNPL, HNRNPLL, HNRNPUL1, HOXA1, HOXA10, HOXA5, HOXB4, HOXB7, HOXB9, HOXC6, HOXD9, HSF1, HSF2, ID1, IKZF1, IKZF2, ILF2, ILF3, IRF2, IRF4, IRF6, IRF7, IRX1, JUN, JUND, KAT2B, KLF2, KLF3, KLF4, KLF7, KLF9, LDB1, LEF1, LIN28A, LIN28B, LMNA, LMNB1, LMNB2, MAF, MAF1, MAFG, MAFK, MAX, MAZ, MEF2A, MEIS2, MITF, MLXIP, MSX1, MTF1, MXD3, MXI1, MYB, MYBL2, MYC, MYCN, MYT1L, NANOG, NFATC1, NFATC3, NFE2L1, NFE2L2, NFKB1, NFKB2, NFYA, NFYB, NKX2-1, NONO, NR2C2, NR2E1, NR2F2, NR3C1, NR4A1, NR5A1, NR5A2, NRF1, NSD2, OTX2, OVOL2, PAX2, PAX3, PCBP1, PCBP2, PGR, PITX2, POLR2G, POLR3A, POSTN, POU5F1, PRDM14, PROX1, PRPF4, PSIP1, PTBP1, PTEN, RAD21, RARA, RBBP7, RBFOX2, RBM14, RBM15, RBM17, RBM22, RBM25, RBM34, RBM39, RCOR1, RELA, RELB, REST, RFX5, RNF2, RUNX1, RUNX2, SAFB, SAFB2, SALL4, SETDB1, SF1, SIX4, SIX5, SMAD2, SMAD3, SMAD4, SMAD5, SMARCA4, SNAI1, SNAI2, SNRNP70, SNW1, SOX11, SOX17, SOX2, SOX4, SOX7, SOX9, SP1, SP100, SP2, SP3, SPDEF, SRF, SRSF3, SRSF4, SRSF7, SRSF9, SSB, STAT1, STAT2, STAT3, STAT5A, STAT6, SUB1, SYNCRIP, TAF15, TAL1, TARDBP, TBL1XR1, TCF3, TCF4, TCF7L1, TCP1, TEAD2, TEAD4, TF, TFAP2C, TFAP4, TFDP1, THAP1, TLE2, TLX1, TOX, TP53, TP63, TRIM28, TWIST1, U2AF1, U2AF2, UBTF, USF1, USF2, VEZF1, WT1, XBP1, XRCC5, YBX1, YBX3, YY1, YY2, ZBTB33, ZC3H11A, ZEB1, ZEB2, ZFX, ZIC2, ZIC5, ZMIZ1, ZNF100, ZNF143, ZNF148, ZNF180, ZNF24, ZNF25, ZNF254, ZNF384, ZNF395, ZNF43, ZNF431, ZNF622, ZNF658, ZNF665, ZNF708, ZNF85, ZNF91

Column: 41467_2025_58921_MOESM11_ESM.xlsx-Supp_data_8-Unnamed_1
Genes (38): AGO1, AGO2, BRCA1, BRD4, CCAR2, CHD1, CTBP1, DPF2, EP300, EWSR1, FUS, GTF2B, GTF2F1, HDAC8, HDGF, HMGN3, HNRNPK, HNRNPUL1, KAT2B, LDB1, LMNA, NONO, PSIP1, RAD21, RBFOX2, RBM14, RBM15, RBM39, RNF2, SAFB, SF1, SMARCA4, TAF15, TARDBP, TBL1XR1, TF, TRIM28, ZMIZ1

Column: 41467_2025_58921_MOESM16_ESM.xlsx-Figure_2a-c-Figure_2a-c_TR_recovery_performance_of_target_genes_in_knockTF; 41467_2025_58921_MOESM16_ESM.xlsx-Figure_2e-Figure_2e_Overall_TR_recovery_performance_of_KnockTF_benchmark_data_when_using_Cistrome_background_data; 41467_2025_58921_MOESM16_ESM.xlsx-Figure_3a_b-Figure_3a_b_The_MMR_scores_of_the_model_after_removing_individual_modules; 41467_2025_58921_MOESM16_ESM.xlsx-Figure_3c-Figure_3c_Performance_comparison_with_and_without_knowledge_distillation; 41467_2025_58921_MOESM16_ESM.xlsx-Supplementary_Figure_2b-Supplementary_Figure_2b_TR_recovery_performance_of_differential_genes_in_KnockTF
Genes (307): AGO1, AGO2, AHR, AR, ARID1A, ARID1B, ARID3A, ARNT, ATF2, ATF3, ATM, BACH1, BCL11A, BCLAF1, BHLHE40, BRCA1, BRD4, CBFB, CCAR2, CDAN1, CDX2, CEBPD, CEBPZ, CHD1, CHD2, CITED2, CPEB1, CREB1, CTBP1, CTCF, DLX1, DPF2, DROSHA, E2F4, E2F6, EGR2, EGR3, EGR4, EHF, ELF5, ELK1, ELK3, EP300, ERF, ERG, ESR1, ESR2, ESRRA, ESRRG, ETS1, ETS2, ETV1, ETV4, ETV5, ETV6, EWSR1, FIP1L1, FLI1, FOS, FOSL1, FOXA1, FOXC2, FOXK2, FOXM1, FOXO1, FOXO3, FOXP1, FUS, GABPA, GATA1, GATA2, GATA3, GATA6, GLI2, GRHL2, GRHL3, GTF2B, GTF2F1, HDAC8, HDGF, HES1, HIC1, HIF1A, HINFP, HMBOX1, HMGA1, HMGN1, HMGN2, HMGN3, HNF1A, HNF1B, HNF4G, HNRNPH1, HNRNPK, HNRNPL, HNRNPLL, HNRNPUL1, HOXA1, HOXA10, HOXA5, HOXB4, HOXB7, HOXB9, HOXC6, HOXD9, HSF1, HSF2, ID1, IKZF1, IKZF2, ILF2, ILF3, IRF2, IRF4, IRF6, IRF7, IRX1, JUN, JUND, KAT2B, KLF2, KLF3, KLF4, KLF7, KLF9, LDB1, LEF1, LIN28A, LIN28B, LMNA, LMNB1, LMNB2, MAF, MAF1, MAFG, MAFK, MAX, MAZ, MEF2A, MEIS2, MITF, MLXIP, MSX1, MTF1, MXD3, MXI1, MYB, MYBL2, MYC, MYCN, MYT1L, NANOG, NFATC1, NFATC3, NFE2L1, NFE2L2, NFKB1, NFKB2, NFYA, NFYB, NKX2-1, NONO, NR2C2, NR2E1, NR2F2, NR3C1, NR4A1, NR5A1, NR5A2, NRF1, NSD2, OTX2, OVOL2, PAX2, PAX3, PCBP1, PCBP2, PGR, PITX2, POLR2G, POLR3A, POSTN, POU5F1, PRDM14, PROX1, PRPF4, PSIP1, PTBP1, PTEN, RAD21, RARA, RBBP7, RBFOX2, RBM14, RBM15, RBM17, RBM22, RBM25, RBM34, RBM39, RCOR1, RELA, RELB, REST, RFX5, RNF2, RUNX1, RUNX2, SAFB, SAFB2, SALL4, SETDB1, SF1, SIX4, SIX5, SMAD2, SMAD3, SMAD4, SMAD5, SMARCA4, SNAI1, SNAI2, SNRNP70, SNW1, SOX11, SOX17, SOX2, SOX4, SOX7, SOX9, SP1, SP100, SP2, SP3, SPDEF, SRF, SRSF3, SRSF4, SRSF7, SRSF9, SSB, STAT1, STAT2, STAT3, STAT5A, STAT6, SUB1, SYNCRIP, TAF15, TAL1, TARDBP, TBL1XR1, TCF3, TCF4, TCF7L1, TCP1, TEAD2, TEAD4, TFAP2C, TFAP4, TFDP1, THAP1, TLE2, TLX1, TOX, TP53, TP63, TRIM28, TWIST1, U2AF1, U2AF2, UBTF, USF1, USF2, VEZF1, WT1, XBP1, XRCC5, YBX1, YBX3, YY1, YY2, ZBTB33, ZC3H11A, ZEB1, ZEB2, ZFX, ZIC2, ZIC5, ZMIZ1, ZNF100, ZNF143, ZNF148, ZNF180, ZNF24, ZNF25, ZNF254, ZNF384, ZNF395, ZNF43, ZNF431, ZNF622, ZNF658, ZNF665, ZNF708, ZNF85, ZNF91

Column: 41467_2025_58921_MOESM16_ESM.xlsx-Figure_2f-Figure_2f_Overall_TR_recovery_performance_of_Lisa_benchmark_data_when_using_Cistrome_background_data; 41467_2025_58921_MOESM16_ESM.xlsx-Figure_3e-Figure_3e_Performance_comparison_with_and_without_knowledge_distillation_on_the_Lisa_benchmark_dataset
Genes (27): AR, ASCL1, BCL6, BMI1, ERG, ESR1, ETS1, EZH2, GABPA, GATA4, GATA6, KLF5, MYC, NFE2L2, NOTCH1, NR3C1, POU5F1, PPARG, RARA, RARG, REST, SIN3A, SMARCA4, SOX2, STAT1, STAT3, TP53

Column: 41467_2025_58921_MOESM16_ESM.xlsx-Figure_3d-Figure_3d_Performance_comparison_with_and_without_specificity_regulatory_potential_model; 41467_2025_58921_MOESM16_ESM.xlsx-Figure_3g_h-Figure_3g_h_Epigenomic_feature_ablation_experiment
Genes (242): AGO1, AGO2, AHR, AR, ARID1A, ARID1B, ARID3A, ARNT, ATF2, ATF3, ATM, BACH1, BCL11A, BCLAF1, BHLHE40, BRCA1, BRD4, CBFB, CCAR2, CDX2, CEBPD, CEBPZ, CHD1, CHD2, CREB1, CTBP1, CTCF, DLX1, DPF2, E2F4, E2F6, EGR2, EGR3, EHF, ELF5, ELK1, ELK3, EP300, ERF, ERG, ESR1, ESR2, ESRRA, ETS1, ETS2, ETV1, ETV4, ETV5, ETV6, EWSR1, FLI1, FOS, FOSL1, FOXA1, FOXK2, FOXM1, FOXO1, FOXO3, FOXP1, FUS, GABPA, GATA1, GATA2, GATA3, GATA6, GLI2, GRHL2, GRHL3, GTF2B, GTF2F1, HDAC8, HDGF, HES1, HIC1, HIF1A, HINFP, HMBOX1, HMGA1, HMGN3, HNF1A, HNF1B, HNF4G, HNRNPK, HNRNPUL1, HOXA1, HOXA10, HOXA5, HOXB4, HOXB7, HOXC6, HOXD9, HSF1, HSF2, IKZF1, IKZF2, IRF2, IRF4, JUN, JUND, KAT2B, KLF3, KLF4, KLF7, KLF9, LDB1, LEF1, LMNA, MAF, MAF1, MAFG, MAFK, MAX, MAZ, MEF2A, MEIS2, MITF, MLXIP, MSX1, MTF1, MXD3, MXI1, MYB, MYBL2, MYC, MYCN, NANOG, NFATC1, NFATC3, NFE2L1, NFE2L2, NFKB1, NFKB2, NFYA, NFYB, NKX2-1, NONO, NR2C2, NR2F2, NR3C1, NR4A1, NR5A1, NR5A2, NRF1, NSD2, OTX2, OVOL2, PAX3, PGR, POU5F1, PRDM14, PROX1, PSIP1, RAD21, RARA, RBFOX2, RBM14, RBM15, RBM39, RCOR1, RELA, RELB, REST, RFX5, RNF2, RUNX1, RUNX2, SAFB, SALL4, SETDB1, SF1, SIX4, SIX5, SMAD2, SMAD3, SMAD4, SMAD5, SMARCA4, SNAI1, SNAI2, SOX11, SOX17, SOX2, SOX4, SOX9, SP1, SP2, SP3, SPDEF, SRF, STAT1, STAT2, STAT3, STAT5A, STAT6, TAF15, TAL1, TARDBP, TBL1XR1, TCF3, TCF4, TCF7L1, TEAD2, TEAD4, TFAP2C, TFAP4, TFDP1, THAP1, TLX1, TP53, TP63, TRIM28, TWIST1, UBTF, USF1, USF2, VEZF1, WT1, XBP1, YBX1, YBX3, YY1, YY2, ZBTB33, ZEB1, ZEB2, ZFX, ZIC2, ZMIZ1, ZNF100, ZNF143, ZNF148, ZNF180, ZNF24, ZNF25, ZNF254, ZNF384, ZNF395, ZNF431, ZNF622, ZNF658, ZNF708, ZNF85

Column: 41467_2025_58921_MOESM16_ESM.xlsx-Figure_4b-Figure_4b_Protein-protein_interaction_PPI_scores_among_top-ranked_predicted_TRs
Genes (19): AR, CEBPB, EP300, ESR1, ESRRA, FOXA1, FOXA2, FOXM1, GATA3, GTF2B, MED1, MEN1, NCOA1, NCOA3, NIPBL, NR3C1, PBX4, PGR, PHIP

Column: 41467_2025_58921_MOESM16_ESM.xlsx-Figure_4b-Unnamed_1
Genes (17): AR, CEBPB, EP300, ESR1, ESRRA, FOXA1, FOXA2, FOXM1, GATA3, GTF2B, KMT2A, MED1, MEN1, NCOA1, NCOA3, NIPBL, PGR

Column: 41467_2025_58921_MOESM16_ESM.xlsx-Figure_4c-Figure_4c_TCGA_co-expression_scores_among_top-ranked_predicted_TRs; 41467_2025_58921_MOESM16_ESM.xlsx-Supplementary_Figure_4c-Supplementary_Figure_4c_Predict_the_GTEx_co-expression_scores_of_top-ranked_TRs
Genes (20): AR, CEBPB, EP300, ESR1, ESRRA, FOXA1, FOXA2, FOXM1, GATA3, GTF2B, KMT2A, MED1, MEN1, NCOA1, NCOA3, NIPBL, NR3C1, PBX4, PGR, PHIP

Column: 41467_2025_58921_MOESM16_ESM.xlsx-Figure_4d-Figure_4d_TR_activity_scores_among_top-ranked_predicted_TRs; 41467_2025_58921_MOESM16_ESM.xlsx-Figure_4e-Figure_4e_The_average_RP_scores_of_Imputed_genes_and_background_genes
Genes (5): EP300, ESR1, FOXA1, GATA3, HDGF

Column: 41467_2025_58921_MOESM16_ESM.xlsx-Supplementary_Figure_3g-Supplementary_Figure_3g_Prediction_of_top-ranked_TRs_in_the_up-_and_down-regulated_gene_sets
Genes (34): AR, BRD4, CTCF, EP300, ERG, ESR1, FLI1, FOXA1, GRHL2, HIF1A, HNF4G, JUN, MITF, MYC, MYCN, NANOG, NFE2L2, NFKB1, NFKB2, NKX2-1, POU5F1, RAD21, REST, RUNX1, SMARCA4, STAT3, STAT6, TAL1, TEAD4, TFAP2C, TLX1, TP53, TP63, TRIM28

Column: 41467_2025_58921_MOESM16_ESM.xlsx-Supplementary_Figure_4b-Supplementary_Figure_4b_Predict_the_top_10_and_bottom_10_TRs
Genes (9): ARID5B, BANP, FOXA1, HLTF, MED1, NCOA3, NIPBL, NR3C1, PRAME

Column: 41467_2025_58921_MOESM16_ESM.xlsx-Supplementary_Figure_6a-Supplementary_Figure_6a_Marker_genes_between_human_hematopoietic_differentiation_lineages; 41467_2025_58921_MOESM16_ESM.xlsx-Supplementary_Figure_6a-Unnamed_7
Genes (552): ADNP2, AFF1, AFF4, AGO2, AHR, ARHGAP35, ARID1A, ARID1B, ARID2, ARID3A, ARID3B, ARID4B, ARID5B, ARNT, ARRB1, ASF1A, ASH1L, ASXL1, ASXL2, ATF2, ATF4, ATF7IP, ATM, ATRX, AUTS2, BACH1, BACH2, BAP1, BATF, BBX, BCL10, BCL11A, BCL3, BCL6, BCLAF1, BHLHE40, BPTF, BRCA1, BRD3, BRD4, BRD9, BRF1, BRWD1, BTAF1, BTF3, CAMTA1, CAMTA2, CASP8AP2, CBFA2T3, CBFB, CBX1, CBX4, CBX5, CBX6, CC2D1A, CCAR2, CCNT1, CCNT2, CDC5L, CDK12, CDK2, CDK9, CDKN1B, CEBPA, CEBPB, CEBPD, CEBPG, CENPA, CENPT, CGGBP1, CHD1, CHD2, CHD3, CHD7, CHD8, CIC, CIITA, COPS2, CREB1, CREB3L2, CREBBP, CREM, CSDE1, CSNK2A1, CTBP1, CTBP2, CTCF, CTNNB1, CTR9, CUX1, DDIT3, DDX5, DEK, DMAP1, DNMT1, DNMT3B, DOT1L, DPF2, DR1, E2F1, E2F3, E2F4, E2F7, E2F8, EBF1, EED, EGLN2, EGR1, ELF1, ELF2, ELF4, ELK3, ELK4, ELL, ELL2, EMSY, EOMES, EP300, EP400, EPAS1, EPC1, ERCC2, ERG, ETS1, ETS2, EWSR1, EZH1, EZH2, FLI1, FOS, FOSL2, FOXJ2, FOXJ3, FOXK1, FOXK2, FOXM1, FOXN3, FOXO1, FOXO3, FOXP1, GABPB1, GATA1, GATA2, GATA3, GATAD1, GATAD2A, GFI1, GFI1B, GMEB1, GTF2B, GTF2F1, GTF2I, GTF3A, H1-5, H3-3B, HCFC1, HDAC2, HDAC3, HDAC4, HDAC6, HDAC9, HDGF, HES1, HEXIM1, HIC2, HIF1A, HINFP, HIVEP1, HIVEP3, HLTF, HMBOX1, HMG20A, HMG20B, HMGA1, HMGB1, HMGB2, HMGN3, HMGXB4, HNRNPK, HNRNPUL1, HOXA7, HOXB2, ICE1, ID2, IKZF1, IKZF2, IKZF3, IKZF5, INO80, IRAK1, IRF1, IRF2, IRF3, IRF4, IRF5, IRF8, JARID2, JMJD1C, JUN, JUNB, JUND, KAT8, KDM1B, KDM2A, KDM2B, KDM3A, KDM3B, KDM4B, KDM4C, KDM5A, KDM5C, KDM5D, KDM6A, KDM6B, KHSRP, KLF1, KLF10, KLF12, KLF13, KLF16, KLF3, KLF4, KLF6, KMT2A, KMT2B, KMT2C, KMT2D, L3MBTL2, LDB1, LEF1, LEO1, LIN9, LMNA, LMO2, LRIF1, LYL1, MAF, MAF1, MAFG, MAML3, MAX, MBD2, MBD3, MDM2, MECOM, MECP2, MED1, MED12, MEF2A, MEF2C, MEF2D, MEIS1, MEIS2, MEN1, MGA, MIER1, MITF, MLLT1, MLX, MPHOSPH8, MTA2, MTF2, MTOR, MXD1, MXD3, MXD4, MYB, MYBL1, MYBL2, MYC, MZF1, NCOA1, NCOA2, NCOA3, NCOA4, NCOA5, NCOR1, NCOR2, NELFA, NFAT5, NFATC1, NFATC2, NFATC3, NFE2, NFE2L1, NFE2L2, NFIB, NFKB1, NFKB2, NFKBIA, NFKBIZ, NFYA, NFYB, NFYC, NIPBL, NOTCH1, NR3C1, NR4A1, NR4A2, NRF1, NRIP1, NSD2, NUP98, OGT, PADI2, PAF1, PARK7, PAX5, PBX1, PBX3, PBXIP1, PCGF5, PHF19, PHF20, PHF21A, PHF6, PHF8, PHIP, PIAS1, PIAS4, PKNOX1, PLRG1, POGZ, POU2AF1, POU2F1, POU2F2, PPARD, PRDM2, PRKCQ, PRKDC, PRMT1, PRMT5, PSIP1, PTTG1, RAD21, RAG1, RAG2, RARA, RB1, RBBP4, RBCK1, RBL1, RBL2, RBM14, RBM15, RBM39, RBPJ, RCOR1, REL, RELA, REPIN1, RERE, RFX2, RFX3, RFX5, RLF, RNF2, RORA, RUNX1, RUNX2, RUNX3, RUVBL2, RXRA, SAP130, SATB1, SCML2, SETBP1, SETD1A, SF1, SGF29, SIN3A, SIN3B, SIRT7, SKI, SKIL, SMAD1, SMAD3, SMAD4, SMAD5, SMARCA2, SMARCA4, SMARCC2, SMARCD1, SMARCE1, SMC1A, SNAPC2, SNAPC5, SND1, SON, SOX4, SP110, SP140, SP2, SP3, SPI1, SPIB, SRC, SREBF2, SRF, SS18, SSRP1, SSU72, STAG1, STAT1, STAT2, STAT3, STAT4, STAT5A, STAT6, SUPT16H, SUPT20H, SUPT5H, SUV39H1, SUZ12, TAF1, TAF3, TAF7, TAF9B, TAL1, TBL1X, TBL1XR1, TCF12, TCF25, TCF3, TCF4, TCF7, TERF2, TET2, TET3, TFDP1, TFDP2, THRA, TLE3, TOP1, TRIM22, TRIM24, TRIM25, TRIM28, TRIP13, TRRAP, TSC22D4, TTF1, TTF2, UBE2I, UBTF, USF1, USF2, USP7, WDHD1, WDR5, WIZ, XBP1, YBX1, YBX3, YEATS4, ZBED1, ZBED4, ZBED5, ZBTB11, ZBTB16, ZBTB18, ZBTB20, ZBTB25, ZBTB33, ZBTB35, ZBTB40, ZBTB48, ZBTB7A, ZEB1, ZEB2, ZFAT, ZFHX3, ZFP36L1, ZFP91, ZFX, ZHX1, ZHX2, ZMIZ1, ZMYM2, ZMYM3, ZMYND8, ZNF138, ZNF148, ZNF195, ZNF212, ZNF217, ZNF22, ZNF236, ZNF24, ZNF248, ZNF264, ZNF274, ZNF28, ZNF280D, ZNF282, ZNF292, ZNF3, ZNF331, ZNF335, ZNF33A, ZNF394, ZNF395, ZNF418, ZNF426, ZNF429, ZNF431, ZNF44, ZNF444, ZNF460, ZNF468, ZNF493, ZNF506, ZNF512, ZNF516, ZNF518A, ZNF519, ZNF521, ZNF529, ZNF550, ZNF562, ZNF574, ZNF577, ZNF580, ZNF584, ZNF587, ZNF589, ZNF592, ZNF618, ZNF622, ZNF639, ZNF644, ZNF652, ZNF654, ZNF664, ZNF687, ZNF692, ZNF701, ZNF704, ZNF714, ZNF74, ZNF740, ZNF75A, ZNF76, ZNF766, ZNF770, ZNF791, ZNF875, ZNF90, ZNF92, ZNF93, ZSCAN31, ZSCAN9

Column: 41467_2025_58921_MOESM16_ESM.xlsx-Supplementary_Figure_6b-Supplementary_Figure_6b_The_key_TRs_predicted_by_TRAPT_that_are_commonly_found_across_multiple_differentiation_lineages
Genes (37): BCL6, BMI1, CDK9, CEBPA, CEBPB, CTCF, E2F1, E2F4, EP300, FOXM1, FOXO1, FOXP1, GATA1, GATA2, GATA3, HDAC2, IKZF1, LMO2, LYL1, MED12, MEF2B, MEIS1, MYBL2, NR3C1, PBX1, RBL2, SIN3A, SMAD1, SND1, SPI1, STAT5B, TAL1, TBX21, TCF4, TCF7L1, TP53, ZNF366
